Paper: PMC13649558
Gene lists read by software from the paper's tables and supplementary files (Rummagene). Names were converted to human gene symbols, whatever the organism studied; row order is not kept.

Column: v1.xml-Table_1-Locusd
Genes (20): MS4A6A, ABCA7, SHARPIN, CASS4, CR1, BIN1, SORL1, TMEM106B, PTPRC, NPAS3, ADAM10, PILRA, GRN, MAPT, SLC50A1, CHST9, ACE, FERMT2, LILRA5, HP1BP3

Column: v1.xml-Table_1-Gened
Genes (23): HP1BP3, MS4A6A, CR1, PTK2B, SLC50A1, DDHD1, APH1B, PILRA, CASS4, GRN, ABCA7, PICALM, TMEM106B, SHARPIN, LILRA5, CLU, BIN1, NPAS3, ACE, CHST9, PTPRC, ADAM10, SORL1

Column: v1.xml-Table_2-Locus
Genes (24): CASS4, PILRA, ACE, BIN1, TREM2, MS4A6A, NPAS3, SHARPIN, SLC50A1, PICALM, TMEM106B, ADAM10, GRN, SORL1, MAPT, ABCA7, FERMT2, PTPRC, CR1, HLA-DRA, HP1BP3, APH1B, LILRA5, CLU

Column: v1.xml-Table_2-Genec
Genes (22): CR1, SLC50A1, SORL1, PILRA, PTK2B, HP1BP3, MS4A6A, PTPRC, NPAS3, TMEM106B, BIN1, APH1B, ACE, DDHD1, CLU, CASS4, ADAM10, GRN, SHARPIN, PICALM, ABCA7, LILRA5

Column: 41588_2026_2713_MOESM4_ESM.xlsx-Supp_Table_8_Strata_effect_diff-Unnamed_3
Genes (25): MS4A6A, FERMT2, PILRA, CLU, PICALM, MAPT, PTPRC, SHARPIN, ADAM10, BIN1, LILRA5, NPAS3, TREM2, ACE, SPI1, TMEM106B, CASS4, HP1BP3, ABCA7, SLC50A1, APH1B, GRN, SORL1, HLA-DRA, CR1

Column: 41588_2026_2713_MOESM4_ESM.xlsx-Supp_Table_8_Strata_effect_diff-Unnamed_4
Genes (23): MS4A6A, SPI1, DDHD1, PILRA, CLU, SORL1, SLC50A1, NPAS3, TMEM106B, PICALM, CASS4, ACE, SHARPIN, APH1B, ABCA7, LILRA5, GRN, PTK2B, BIN1, PTPRC, HP1BP3, ADAM10, CR1

Column: 41588_2026_2713_MOESM4_ESM.xlsx-Supp_Table_9_Interaction_SNP-Unnamed_7
Genes (9): BIN1, GRN, SHARPIN, ANK3, APH1B, TMEM106B, CR1, CLU, SMYD2

Column: 41588_2026_2713_MOESM4_ESM.xlsx-Supp_Table_10_Interaction_term-Unnamed_7
Genes (25): HLA-DRA, SOX5, HNRNPA1, LHFPL3, DOK5, ERC2, CNTNAP2, RP1L1, PLCB1, MYH13, TRAPPC12, GOLIM4, PAPOLG, PDE9A, NDST4, ANXA10, ARHGEF28, GLRA3, PABPC4L, SCAF8, ETV1, GNA14, TTC39C, DDHD1, COL22A1

Column: 41588_2026_2713_MOESM4_ESM.xlsx-Supp_Table_11_Interaction_29SNP-Unnamed_3
Genes (24): SORL1, ACE, ABCA7, ADAM10, HLA-DRA, APH1B, TREM2, CASS4, BIN1, MAPT, SHARPIN, HP1BP3, LILRA5, PTPRC, PICALM, MS4A6A, SLC50A1, TMEM106B, CR1, FERMT2, GRN, CLU, PILRA, CHST9

Column: 41588_2026_2713_MOESM4_ESM.xlsx-Supp_Table_11_Interaction_29SNP-Unnamed_4
Genes (21): ACE, TMEM106B, CHST9, SORL1, BIN1, ADAM10, CASS4, ABCA7, HP1BP3, SHARPIN, GRN, APH1B, SLC50A1, LILRA5, PTK2B, PICALM, MS4A6A, PILRA, CR1, PTPRC, CLU

Column: 41588_2026_2713_MOESM4_ESM.xlsx-Supp_Table_14_Gene-based_e33-Supplementary_Table_14; 41588_2026_2713_MOESM4_ESM.xlsx-Supp_Table_14_Gene-based_e33-Unnamed_3
Genes (33): ITGA2B, ACE, CIAO2A, SLC24A4, MS4A3, FZD2, SCARA3, SPPL2C, SPI1, SNX1, MS4A4E, FAM171A2, PSMC3, MS4A6E, TMEM106B, MS4A4A, ARHGAP45, INPP5D, ABCA7, GPX4, MAPT, BIN1, SH2B2, TMEM259, CRHR1, MS4A2, GPATCH8, MS4A6A, CLU, SLC39A13, CR1, PICALM, KANSL1

Column: 41588_2026_2713_MOESM4_ESM.xlsx-Supp_Table_14_Gene-based_e33-Unnamed_2
Genes (13): SLC24A4, BIN1, TMEM106B, SPI1, CR1, ACE, PICALM, SNX1, INPP5D, SH2B2, ABCA7, MAPT, CLU

Column: 41588_2026_2713_MOESM4_ESM.xlsx-Supp_Table_15_Gene-based_e43e44-Supplementary_Table_15; 41588_2026_2713_MOESM4_ESM.xlsx-Supp_Table_15_Gene-based_e43e44-Unnamed_3
Genes (39): GPX4, EPHA1, DRC10, CR1L, BTNL2, MS4A6E, SCARA3, CR1, ACE, DDX54, PICALM, RITA1, HLA-DRA, MS4A6A, CYB561, ZBED8L, ARHGAP45, MS4A2, TPCN1, ZNF655, MS4A4E, ADAM10, EPHX2, MS4A3, CLU, HLA-DRB1, BIN1, TMEM259, KCNH6, HLA-DQA1, ABCA7, TSBP1, BLNK, SORL1, PVRIG, ZSCAN25, SNX1, MS4A4A, HLA-DQB1

Column: 41588_2026_2713_MOESM4_ESM.xlsx-Supp_Table_15_Gene-based_e43e44-Unnamed_2
Genes (13): TMEM225B, PICALM, ACE, ADAM10, SORL1, EPHA1, TPCN1, ABCA7, BLNK, BIN1, SNX1, CLU, CR1
